Paper: PMC9579806
Source: Rummagene, which extracts columns of genes from supplementary tables. Genes are given as human symbols even where the study used another organism, and not in the table's order.

Column: mmc1.docx-1-Unnamed_0
Caption: Supplementary Material
Genes (8): ERBB2, KRAS, STK11, BRAF, ROS1, MET, ALK, EGFR
